Gene lists read by software from the paper's tables and supplementary files (Rummagene). Names were converted to human gene symbols, whatever the organism studied; row order is not kept.

Genes (5): C6, C2, C4A, C3, C5
Column: main.nxml-Table_1-Domain

Paper: PMC12271611
